Paper: PMC6268524
Gene lists read by software from the paper's tables and supplementary files (Rummagene). Names were converted to human gene symbols, whatever the organism studied; row order is not kept.

Column: molecules-17-12086.nxml--Gene_Symbols
Caption: In total, 22 co-IP proteins were identified (**Table 1**)  List of the potential PCSK9 binding proteins identified through affinity purification and shotgun LC-MS/MS analysis. Each protein was identified by at least two matched spectra (95% confidence minimum) in all three experiments (exp) with no spectrum identified in the control samples (empty vector, emp)empPCSK9UGGT1PDIA4 (ERP72)SLC25A1DNAJA1CLGNDNAJA2c-IAP1 (BIRC2)TBB6TRAF2SLC25A10DNAJB11CDIPTDNAJC10DNAJA3RHOT1AGKHSPB1RCN1Ribosomal L28Stub1PGRC1SLC25A12
Genes (17): AGK, CDIPT, CLGN, DNAJA1, DNAJA2, DNAJA3, DNAJB11, DNAJC10, HSPB1, PCSK9, RCN1, RHOT1, SLC25A1, SLC25A10, SLC25A12, TRAF2, UGGT1
